Source: Rummagene, which extracts columns of genes from supplementary tables. Genes are given as human symbols even where the study used another organism, and not in the table's order.

Genes (14): BCAN, ERCC4, FGFR3, GET1, IGSF3, NACC2, NCAN, PPM1K, SLC25A6, SPDL1, SRRM4, SS18, THRA, TUBB2B
Column: 41467_2022_31683_MOESM5_ESM.xlsx-Undiff_tumor_cells-Gene
Caption: and applied it to 44 tumors for which RNA-seq data was available from the CBTN**2**  Supplementary Data 2

Genes (1355): A2ML1, AAK1, AASDHPPT, ABAT, ABCD4, ABCF1, ABHD2, ABI1, ABL2, ACADM, ACAT2, ACBD6, ACO1, ACSL3, ACSL4, ACTR10, ACTR3, ADAM10, ADAM23, ADAMTS17, ADAMTSL1, ADAMTSL3, ADGRB3, ADGRG1, ADGRL3, AFG3L2, AGAP1, AGBL2, AGL, AGO2, AKAP10, AKAP6, ALCAM, ALDH2, ALDH6A1, AMZ2, ANAPC1, ANAPC5, ANK3, ANKDD1A, ANKRD28, ANKRD36B, ANKRD44, ANKRD52, ANKS1B, ANKS3, ANKZF1, ANO6, ANP32B, ANP32E, AP2A2, APBA2, APBB2, API5, APIP, APOD, APOLD1, APPL2, ARF1, ARFGEF3, ARHGAP31, ARHGAP35, ARHGAP42, ARHGEF10, ARHGEF11, ARHGEF17, ARHGEF2, ARHGEF9, ARID4A, ARL15, ARL6, ARL6IP6, ARLN, ARMC1, ARMH4, ARNT2, ARPC3, ARPP19, ARPP21, ARRDC3, ASCC3, ASTN1, ASTN2, ASXL3, ATAD1, ATAD2, ATAD5, ATCAY, ATF2, ATF6, ATG2B, ATOSA, ATP10B, ATP13A3, ATP1A1, ATP5MJ, ATP5MK, ATP6AP1, ATP6V0E1, ATP6V1A, ATP6V1D, ATP6V1G1, ATP9A, ATP9B, ATRNL1, ATXN7, ATXN7L1, AUP1, B3GAT2, B4GALNT4, BAALC, BACH1, BAZ1A, BAZ1B, BCAN, BCAS1, BCCIP, BCL2L1, BLTP3A, BLTP3B, BLZF1, BNIP2, BRCA1, BRD8, BRF1, BRI3, BRINP3, BTF3L4, BTG3, C11orf58, C1orf21, C2CD3, C2CD5, C5orf24, C6orf89, C9orf78, CA10, CAB39, CACNA1D, CACNA2D3, CACNB2, CADM2, CADPS, CALCRL, CAMK2D, CAMKMT, CAMLG, CAMSAP2, CAMTA1, CARD8, CARF, CARM1, CARMIL1, CARS1, CASK, CAT, CBFB, CBL, CBLB, CBR4, CBX3, CC2D1A, CCAR1, CCDC18, CCDC82, CCDC88A, CCDC92, CCM2, CCNC, CCND1, CCND3, CCP110, CCSER2, CCT3, CD46, CDC14B, CDC42SE1, CDC5L, CDH13, CDH2, CDH20, CDH22, CDK19, CDK5RAP3, CDK6, CDK8, CDKL1, CEBPZ, CENPP, CENPV, CEP104, CEP152, CEP192, CEP250, CEP295, CEP57L1, CEP85L, CEP97, CERS4, CFAP99, CFDP1, CGGBP1, CHCHD3, CHL1, CHLSN, CHPT1, CHRM3, CHST11, CIAO1, CIMIP6, CIT, CLASP1, CLASP2, CLCN3, CLEC16A, CLEC2D, CLIP4, CLNS1A, CMTM4, CMYA5, CNOT10, CNOT4, CNTNAP2, CNTNAP5, COG6, COL11A1, COL20A1, COL9A1, COPB1, COPG2, COPS4, CORO1C, CORO2B, COX20, COX6A1, COX7C, COXFA4, CPM, CPNE1, CRACD, CRBN, CREB5, CREBZF, CRELD1, CRK, CRTC1, CRYZL1, CSE1L, CSGALNACT1, CSKMT, CSMD1, CSMD2, CSMD3, CSPG5, CTBP2, CTNNA3, CTNNAL1, CTNND1, CTR9, CTTNBP2, CTTNBP2NL, CUL1, CUL3, CYFIP1, CYRIA, CYTH1, DAB1, DAD1, DAP3, DAZAP1, DBF4B, DCAF8, DCAKD, DCBLD2, DCC, DCLK2, DCP1A, DCP2, DDHD1, DDI2, DDX1, DDX10, DDX50, DENND2A, DENND5A, DENND5B, DGKE, DGKG, DGKH, DHFR, DHRS7B, DHX15, DHX36, DHX40, DHX8, DIAPH1, DIAPH3, DIP2C, DKC1, DLG1, DLG2, DLGAP1, DLGAP4, DMPK, DMXL2, DNAJA3, DNAJC13, DNAJC24, DNAJC8, DNM1, DNM1L, DNM3, DNMT1, DNMT3A, DNTTIP2, DOCK10, DOCK9, DOP1A, DPP6, DPY19L2, DPY19L3, DPY19L4, DRG1, DSCAM, DSCAML1, DSTYK, DTNB, DTNBP1, DTWD1, DYNC1H1, DYNC1I2, ECD, EEF2K, EFCAB14, EHBP1, EIF2AK1, EIF2S1, EIF3H, EIF3K, EIF3M, EIF4B, ELF1, ELMO1, ELMOD3, ELOVL6, ELP1, EML4, ENAH, EPB41L2, EPB41L5, EPG5, EPHA4, EPHB1, EPM2AIP1, EPN2, ERCC1, ERCC4, ERCC6L2, ERCC8, ERGIC2, ERGIC3, ERH, ESF1, ETF1, ETFDH, ETNK1, ETV1, ETV6, EXOC2, EXOC6, EXOC7, EXOG, EXT2, EXTL2, EYA3, EZH1, FAM110C, FAM120A, FAM161A, FAM162A, FAM171A1, FAM177A1, FAM219B, FAM222B, FAM227B, FAM234A, FARP2, FASTKD1, FBF1, FBN2, FBXO34, FBXO7, FBXO9, FCHSD2, FDFT1, FDPS, FER, FERMT1, FGF12, FGF14, FGFR1, FHIT, FKBP2, FKBP4, FKTN, FLOT1, FLVCR1, FMR1, FNIP2, FREM2, FRMD3, FRMD4A, FRMD4B, FRMD5, FRRS1L, FRY, FRYL, FTSJ3, FXYD6, FYN, G3BP1, GABARAPL2, GABBR1, GABRB1, GAD1, GADD45A, GALNT10, GALNT13, GALNT17, GAREM1, GART, GAS2, GATAD1, GATAD2B, GBE1, GBF1, GDAP1, GFM1, GFPT1, GGT7, GID8, GINS3, GLCCI1, GLE1, GLG1, GLUL, GNAL, GNB1, GNB5, GNPTAB, GOLPH3, GPC5, GPC6, GPCPD1, GPHN, GPR155, GPS2, GPT2, GPX1, GRAMD1C, GRIA2, GRIA3, GRID1, GRID2, GRIK2, GRIPAP1, GRK3, GRM5, GRM7, GSG1L, GSTP1, GTF2F2, GTPBP10, GUCY1A2, H2AZ2, H4C3, HBP1, HBS1L, HDAC2, HDAC6, HDGFL3, HDLBP, HEATR5A, HECTD2, HECW1, HEPACAM, HERPUD1, HES6, HIKESHI, HIP1, HIVEP2, HIVEP3, HLA-A, HLTF, HM13, HMG20A, HMGCS1, HMGN1, HMGXB4, HNRNPA1, HNRNPH3, HNRNPL, HNRNPR, HOXA3, HPS4, HSPA12A, HUWE1, HVCN1, HYCC2, IBTK, IDE, IDH1, IDI1, IFI27, IFI27L1, IFT27, IGBP1, IKZF2, IL1RAPL1, ILKAP, INO80, INTS10, INTS11, INTS8, IP6K2, IPO11, IQCB1, IQCJ-SCHIP1, ITPA, IVD, JADE1, JARID2, JAZF1, KANTR, KAT2B, KAT6A, KATNBL1, KAZN, KCND2, KCNH8, KCNIP4, KCNQ5, KCNT2, KCTD20, KHDRBS3, KIAA0319L, KIAA1217, KIF13A, KIF13B, KIF21A, KIF26B, KIF2A, KIF3B, KITLG, KLF12, KLF15, KLHL23, KLHL24, KLHL28, KLHL4, KLHL42, KLHL5, KLHL7, KNDC1, KNOP1, KPNA5, KRABD4, KRCC1, KRR1, LAMA4, LANCL1, LANCL2, LARGE1, LARP1, LARP4, LARS1, LBR, LCMT1, LCOR, LCORL, LDHB, LETMD1, LGALS3, LGR4, LHFPL3, LIMA1, LMBRD1, LMF1, LMTK2, LNPK, LPCAT3, LPGAT1, LRCH3, LRFN5, LRIG3, LRP1B, LRRC28, LRRC4C, LRRTM3, LRRTM4, LSAMP, LTN1, LUZP2, LYRM4, MAGED1, MAGI1, MAGT1, MALRD1, MALSU1, MAN1A2, MAN2A2, MAP2, MAP3K4, MAP4K5, MAPK8IP3, MAPT, MAT2A, MATN2, MAVS, MBD5, MBTPS1, MCC, MCTS1, MDGA2, MDN1, MED23, MED25, MEGF11, MEGF9, METTL16, METTL3, METTL6, MGA, MGAT4C, MIA2, MICAL3, MICU1, MIF, MIOS, MIPEP, MKLN1, MKRN3, MLXIP, MMP16, MMS22L, MON2, MPC1, MPHOSPH9, MPPED2, MPZL1, MRFAP1, MRI1, MRPL27, MRPL42, MRPS21, MRPS25, MRPS31, MRPS5, MRTFB, MSH6, MSL2, MTCL2, MTF2, MTHFD1L, MTIF3, MTMR4, MTMR9, MTREX, MTSS1, MUS81, MVD, MYO19, MYO1D, MYO5A, N4BP1, NAA16, NAA25, NADK2, NALCN, NALF1, NAPG, NAT10, NBN, NBPF12, NBPF14, NBPF26, NCAM1, NCAM2, NCKAP5, NCOA3, NCOA5, NDFIP1, NDUFB6, NDUFS2, NDUFS4, NEDD1, NETO1, NEXMIF, NFATC2IP, NFX1, NHLRC2, NHLRC3, NICOL1, NKAP, NKTR, NLGN1, NLGN3, NLGN4X, NLGN4Y, NLK, NNMT, NNT, NOL4, NOL8, NONO, NOP56, NOTCH1, NOVA1, NPEPPS, NPM1, NPTN, NR3C1, NRCAM, NRDE2, NREP, NRG1, NRXN1, NSMAF, NSUN2, NSUN6, NSUN7, NT5C3A, NTN1, NTRK3, NUDCD3, NUDT21, NUDT9, NUP107, NUP42, NUP85, NUS1, NXPH1, OCIAD1, ODC1, ODR4, OLA1, OPCML, OPHN1, ORC2, ORC4, ORMDL1, OSCP1, OTUD7B, OXR1, P3H2, PA2G4, PAG1, PAK3, PANK2, PAPSS1, PARP8, PAXBP1, PCDH15, PCDH7, PCLO, PCMT1, PCMTD2, PCNP, PCNT, PCNX2, PCSK7, PDCD4, PDCD6, PDE10A, PDE1C, PDE3B, PDE4B, PDIA4, PDLIM7, PDXDC1, PDZD2, PDZD4, PEAK1, PEBP1, PFKFB4, PGAP1, PGM2L1, PHC2, PHF2, PHKA2, PHLDA1, PHLDB1, PHTF2, PHYHIPL, PID1, PIGL, PIGT, PIK3R1, PIN4, PISD, PKD2, PKNOX2, PKP4, PLAAT1, PLCB1, PLCL1, PLEKHA1, PLEKHA2, PLEKHA6, PLEKHH2, PLPPR1, PLXNA2, PMP2, POLA1, POLR1A, POLR2F, POLR2L, POM121, POMP, POT1, POU2F1, PPA2, PPCDC, PPDPF, PPFIA2, PPIB, PPID, PPIL3, PPM1K, PPP1R2, PPP2R5E, PPP3CB, PPP4R1, PPP5C, PPP6C, PRCP, PRH1, PRKAA2, PRKACB, PRKAG1, PRKAR1A, PRKCB, PRKCI, PRKX, PRMT1, PRPF38A, PRPF39, PRR14L, PRR29, PRTFDC1, PRUNE2, PRXL2A, PSMB4, PSMC6, PSMD11, PSMG2, PTAR1, PTCD3, PTCH1, PTCHD4, PTN, PTPN12, PTPN14, PTPRD, PTPRE, PTPRF, PTPRJ, PTPRK, PTPRN2, PTPRO, PTPRS, PTPRZ1, PUF60, PURB, PWP1, PYGL, QKI, QRICH1, QSER1, RAB11FIP2, RAB11FIP3, RAB12, RAB2A, RAB31, RAB3IP, RAB5A, RAB6A, RACK1, RAD17, RAD18, RAD23A, RAD23B, RAD51C, RAD54L2, RAF1, RALA, RALY, RAN, RANBP10, RANBP17, RANBP9, RAP1A, RAP1GDS1, RAPGEF4, RARS1, RASA1, RBBP7, RBBP8, RBCK1, RBFOX2, RBM14-RBM4, RBM23, RBM4, RBM4B, RBMS1, RBP1, RBPJ, RBPMS, RC3H1, RC3H2, RCC1, RCN2, RCOR1, RDH11, REEP1, REEP2, REEP3, REEP5, RELCH, RERE, REV3L, RFC3, RFTN2, RFX7, RGS7, RHBDD3, RHOT2, RIC3, RICTOR, RIMS1, RIMS2, RIN2, RIOK3, RMND5A, RNF10, RNF144A, RNF168, RNF214, RNF24, RNF34, RNF38, RNPC3, RNPS1, ROBO1, ROMO1, RPL19, RPL22, RPL26, RPL36, RPL39, RPN2, RPRD1A, RPRD2, RPS11, RPS15A, RPS25, RPS27L, RPS29, RPS3A, RPTOR, RSBN1L, RSU1, RTCB, RTF2, RTKN, RTL8C, RTTN, RUNX1T1, S100B, SAMD4A, SAMHD1, SAP130, SAT2, SATB2, SAXO6, SCAI, SCAMP5, SCAP, SCARB2, SCD5, SCFD2, SCN1A, SCN2A, SCN3A, SCN9A, SCRG1, SDC3, SDHB, SDHC, SEC14L2, SEC23A, SEC23IP, SEC31A, SEC61G, SEC63, SECISBP2L, SELENOH, SEMA3D, SEMA3E, SEMA5A, SEMA5B, SEMA6A, SEMA6D, SERPINE2, SETD5, SEZ6L, SF3B6, SFMBT1, SFPQ, SFT2D2, SFXN1, SGCD, SGCZ, SGIP1, SGK1, SH2B1, SH3D19, SH3KBP1, SH3RF3, SHISA6, SHPRH, SHROOM3, SHTN1, SIDT1, SIMC1, SIPA1L3, SIRT2, SKIC8, SLAIN1, SLC16A1, SLC18B1, SLC1A2, SLC22A15, SLC22A23, SLC23A2, SLC24A3, SLC25A27, SLC25A36, SLC25A37, SLC25A6, SLC2A13, SLC35F1, SLC35F3, SLC35F5, SLC38A1, SLC39A11, SLC39A6, SLC44A1, SLC49A4, SLC4A1AP, SLC5A3, SLC8A1, SLF2, SLX4IP, SMAP1, SMARCA1, SMARCA5, SMARCC1, SMC3, SMIM8, SMU1, SNAP25, SNAP91, SNAPC1, SNF8, SNRNP200, SNRPA1, SNRPD2, SNTB2, SNTG1, SNTG2, SNX19, SNX2, SNX22, SNX29, SNX6, SOBP, SORCS1, SORCS3, SOX4, SOX6, SOX9, SP3, SPAG9, SPATA33, SPATA6, SPATS2, SPG11, SPOCK1, SPPL2A, SPPL3, SPRED2, SPRY2, SPTLC2, SQLE, SQSTM1, SRBD1, SREBF2, SRRM4, SRSF1, SRSF2, SRSF7, SSH2, SSR1, SSR4, SSRP1, SSX2IP, ST3GAL5, ST3GAL6, ST8SIA5, STAT1, STAT2, STAU1, STAU2, STIP1, STK24, STK32A, STK36, STK39, STK4, STMN1, STRAP, STRN, STX12, STX18, STX8, STYXL1, SUB1, SUCLA2, SUCLG1, SULF2, SUSD1, SUZ12, SYF2, SYN3, SZT2, TACC2, TAF1D, TAF2, TAF4B, TAFA5, TANC1, TANC2, TAOK3, TAPBP, TARDBP, TASOR2, TCAIM, TCP11L1, TCP11L2, TDG, TENM1, TENT4A, TET2, TET3, TFG, TGFB1, THBS4, THOC1, TIA1, TIAL1, TIMM17A, TIMM23B, TIMM44, TIMMDC1, TLK2, TM7SF3, TM9SF2, TM9SF3, TMEM108, TMEM117, TMEM132B, TMEM132C, TMEM150C, TMEM165, TMEM168, TMEM178B, TMEM181, TMEM259, TMEM43, TMEM87A, TMEM9, TMOD2, TMOD3, TMPO, TMPRSS5, TMX1, TNK2, TNKS, TNKS2, TNPO2, TNR, TNRC18, TNS2, TNS3, TOB1, TOMM7, TOPBP1, TOX, TOX4, TPM1, TPM3, TPRG1, TRAPPC12, TRAPPC9, TRERF1, TRIM13, TRIM24, TRIM37, TRIM56, TRIO, TRIP12, TRMT11, TRNT1, TRO, TRPC1, TRPC4AP, TRRAP, TSC1, TSC2, TSC22D4, TSHZ2, TSPAN6, TSPYL2, TTC13, TTC21B, TTC23, TTC39C, TUBE1, TUBG2, TULP4, TXN, TXN2, TXNIP, TXNL1, UBA2, UBAC2, UBE2E3, UBE2I, UBE2J1, UBE2L3, UBE2N, UBE2O, UBE4B, UBTF, UBXN2A, UCHL1, UEVLD, UGDH, UGP2, UHMK1, UNC5C, UNC79, UNC80, UNK, UPF2, UQCR11, URI1, USO1, USP14, USP24, USP3, USP49, USP54, USP9X, USP9Y, UST, VAPB, VIRMA, VKORC1L1, VPS54, VRK2, WASF3, WBP4, WDFY1, WDR12, WDR33, WDR7, WDR82, WIPF1, WWC2, XKR4, XPA, XPC, XPO7, XRCC5, XRRA1, XYLT1, YARS1, YEATS2, YIPF4, YJU2B, YTHDF2, YTHDF3, YWHAB, ZBED11, ZBTB7C, ZC3H18, ZCCHC17, ZCRB1, ZDHHC14, ZDHHC21, ZEB1, ZEB2, ZFAND6, ZFP64, ZFX, ZFYVE28, ZMPSTE24, ZMYM4, ZMYM5, ZMYND8, ZNF133, ZNF197, ZNF207, ZNF251, ZNF254, ZNF276, ZNF3, ZNF354B, ZNF385D, ZNF397, ZNF407, ZNF451, ZNF462, ZNF487, ZNF493, ZNF521, ZNF529, ZNF561, ZNF577, ZNF621, ZNF652, ZNF711, ZNF75A, ZNF782, ZNF789, ZNF804A, ZNF883, ZNF91, ZNFX1, ZSCAN30, ZSWIM5, ZSWIM7, ZYG11B
Column: 41467_2022_31683_MOESM5_ESM.xlsx-OPCs-Gene
Caption: and applied it to 44 tumors for which RNA-seq data was available from the CBTN**2**  Supplementary Data 2

Genes (546): ALX3, ARGFX, ARNT2, ASCL1, ATF2, ATF3, ATF4, ATF6, ATF7, ATOH7, BACH1, BACH2, BARHL2, BARX1, BARX2, BATF, BATF3, BCL6, BCL6B, BHLHE22, BHLHE23, BHLHE40, BHLHE41, BSX, CDX1, CDX2, CDX4, CEBPA, CEBPB, CEBPD, CEBPE, CEBPG, CENPB, CLOCK, CREB1, CREB3, CREB3L1, CREB3L4, CREM, CTCF, CTCFL, CUX1, CUX2, DBP, DLX5, DLX6, DMRT3, DMRTA2, DMRTC2, DPRX, DRGX, DUX4, DUXA, E2F1, E2F2, E2F3, E2F4, E2F6, E2F7, E2F8, EBF1, EBF3, EGR1, EGR2, EGR3, EGR4, EHF, ELF1, ELF2, ELF3, ELF4, ELF5, ELK1, ELK3, ELK4, EMX1, EMX2, EN1, EN2, EOMES, ERF, ERG, ESR1, ESR2, ESRRA, ESRRB, ESX1, ETS1, ETS2, ETV1, ETV2, ETV3, ETV4, ETV5, ETV6, EVX1, EVX2, FERD3L, FEV, FIGLA, FLI1, FOS, FOSL1, FOSL2, FOXA1, FOXA2, FOXA3, FOXB1, FOXC1, FOXC2, FOXD1, FOXD2, FOXE1, FOXF2, FOXG1, FOXH1, FOXI1, FOXK1, FOXK2, FOXL1, FOXN3, FOXO3, FOXO4, FOXO6, FOXP1, FOXP2, FOXP3, GABPA, GATA1, GATA2, GATA3, GATA4, GATA5, GATA6, GBX1, GBX2, GCM1, GCM2, GFI1, GLI2, GLI3, GLIS1, GLIS2, GLIS3, GMEB2, GRHL1, GSC, GSC2, GSX1, GSX2, HAND2, HES1, HES2, HES5, HES6, HES7, HESX1, HEY1, HEY2, HIC2, HIF1A, HINFP, HLF, HMBOX1, HNF1A, HNF1B, HNF4A, HNF4G, HOXA1, HOXA10, HOXA13, HOXA2, HOXA4, HOXA5, HOXA6, HOXA7, HOXA9, HOXB13, HOXB2, HOXB3, HOXB4, HOXB5, HOXB6, HOXB7, HOXB8, HOXB9, HOXC10, HOXC11, HOXC12, HOXC13, HOXC4, HOXC8, HOXC9, HOXD10, HOXD11, HOXD12, HOXD13, HOXD3, HOXD4, HOXD8, HOXD9, HSF1, HSF2, HSF4, IKZF1, INSM1, IRF1, IRF2, IRF3, IRF4, IRF5, IRF6, IRF7, IRF8, IRF9, ISL2, ISX, JDP2, JUN, JUNB, JUND, KLF10, KLF11, KLF13, KLF14, KLF15, KLF16, KLF17, KLF2, KLF3, KLF4, KLF5, KLF6, KLF9, LBX1, LBX2, LEF1, LHX1, LHX2, LHX5, LHX6, LHX9, LMX1A, LMX1B, MAF, MAFA, MAFF, MAFG, MAFK, MAX, MAZ, MEF2A, MEF2B, MEF2C, MEF2D, MEIS1, MEIS2, MEIS3, MEOX1, MEOX2, MGA, MITF, MIXL1, MLX, MLXIPL, MNT, MNX1, MSANTD3, MSC, MSGN1, MSX1, MSX2, MTF1, MXI1, MYB, MYBL1, MYC, MYCN, MYF5, MYF6, MYOD1, MYOG, MZF1, NEUROD1, NEUROD2, NEUROG1, NEUROG2, NFATC2, NFATC3, NFATC4, NFE2, NFE2L1, NFIA, NFIB, NFIC, NFIL3, NFIX, NFKB1, NFKB2, NFYA, NFYB, NFYC, NHLH1, NHLH2, NKX2-2, NKX2-3, NKX2-5, NKX2-8, NKX6-1, NKX6-2, NKX6-3, NOTO, NR1D1, NR1D2, NR1H4, NR1I2, NR1I3, NR2C1, NR2C2, NR2F1, NR2F2, NR3C1, NR3C2, NR4A1, NR4A2, NR5A1, NR6A1, NRF1, NRL, OLIG1, OLIG2, OLIG3, ONECUT1, ONECUT2, ONECUT3, OSR1, OSR2, OTX1, OTX2, OVOL1, OVOL2, PAX1, PAX3, PAX4, PAX5, PAX6, PAX7, PAX9, PBX1, PBX2, PBX3, PDX1, PHOX2A, PHOX2B, PITX1, PITX2, PKNOX1, PKNOX2, PLAG1, PLAGL2, POU1F1, POU2F1, POU2F2, POU2F3, POU3F1, POU3F2, POU3F3, POU3F4, POU4F1, POU4F2, POU4F3, POU5F1, POU5F1B, POU6F1, POU6F2, PPARD, PPARG, PRDM1, PRDM4, PROP1, PRRX1, PRRX2, RARA, RAX, RAX2, RBPJ, REL, RELA, RELB, REST, RFX1, RFX2, RFX3, RFX4, RFX5, RFX7, RORA, RORB, RORC, RREB1, RUNX2, RUNX3, RXRB, RXRG, SCRT1, SCRT2, SHOX, SIX1, SIX2, SMAD3, SMAD5, SNAI1, SNAI2, SNAI3, SOHLH2, SOX10, SOX12, SOX13, SOX14, SOX15, SOX18, SOX2, SOX21, SOX4, SOX8, SOX9, SP1, SP2, SP3, SP4, SP8, SP9, SPDEF, SPI1, SPIB, SPIC, SREBF1, SREBF2, SRF, SRY, STAT1, STAT3, TBR1, TBX1, TBX15, TBX18, TBX19, TBX2, TBX20, TBX21, TBX3, TBX4, TBX5, TBX6, TBXT, TCF3, TCF4, TCF7, TCF7L1, TCF7L2, TCFL5, TEAD1, TEAD2, TEAD3, TEAD4, TEF, TFAP2A, TFAP2B, TFAP2C, TFAP2E, TFAP4, TFCP2, TFDP1, TFE3, TFEB, TFEC, TGIF1, TGIF2, TGIF2LX, TGIF2LY, THAP1, THAP11, THRB, TLX2, TP53, TP63, TP73, TWIST1, UNCX, USF1, USF2, VAX1, VAX2, VDR, VEZF1, VSX1, VSX2, XBP1, YY1, YY2, ZBED1, ZBTB12, ZBTB14, ZBTB18, ZBTB26, ZBTB32, ZBTB33, ZBTB6, ZBTB7A, ZBTB7B, ZBTB7C, ZEB1, ZFP42, ZFP57, ZIC1, ZIC3, ZIC4, ZIC5, ZKSCAN1, ZKSCAN5, ZNF135, ZNF136, ZNF140, ZNF143, ZNF148, ZNF16, ZNF24, ZNF263, ZNF274, ZNF282, ZNF317, ZNF341, ZNF354C, ZNF382, ZNF384, ZNF410, ZNF449, ZNF460, ZNF528, ZNF652, ZNF682, ZNF684, ZNF740, ZNF75D, ZSCAN29, ZSCAN4
Column: 41467_2022_31683_MOESM13_ESM.xlsx-Sheet1-TF
Caption: MLC population, including EGR1, ATF3, MYC, and TEAD3/4 (Fig. 4b, g and Supplementary Data **10**)  Supplementary Data 10

Paper: PMC9270322 (part 3 of 3)
